Source: Rummagene, which extracts columns of genes from supplementary tables. Genes are given as human symbols even where the study used another organism, and not in the table's order.

Genes (53): ATM B2M BCL10 BCL2 BRAF BTG1 CARD11 CCND3 CD79B CHEK2 CREBBP DTX1 EBF1 EP300 EZH2 FAS FBXO11 FBXW7 H1-4 IKZF1 IKZF3 IRF8 JAK3 KMT2C KMT2D LRIG3 MYC MYD88 NCOR2 NFKBIE NOTCH1 NOTCH2 PAX5 PHF6 PIK3CD PIM1 POU2AF1 PRDM1 PTEN PTPN1 RHOA SGK1 SOCS1 SPEN STAT3 STAT6 TBL1XR1 TET2 TNFAIP3 TNFRSF14 TP53 U2AF1 XPO1
Column: Supplementary_material-Suppl.3-s3.xlsx-Mutation_Annotation_Format_File-Unnamed_1

Paper: PMC11309052
